Paper: PMC6500622
Source: Rummagene, which extracts columns of genes from supplementary tables. Genes are given as human symbols even where the study used another organism, and not in the table's order.

Column: BMRI2019-8340573.nxml--Gene
Caption: system (Applied Biosystems, Carlsbad, CA, USA) was used. Primers for mRNA are shown in **Table 1**  The primers of top 10 hub genesGAPDHIL8Il6ADIPOQCXCR1CXCL1LIPESLC2A4FASNFABP4FPR1
Genes (10): ADIPOQ CXCL1 CXCL8 CXCR1 FABP4 FASN FPR1 GAPDH LIPE SLC2A4
